Paper: PMC3525242
Gene lists read by software from the paper's tables and supplementary files (Rummagene). Names were converted to human gene symbols, whatever the organism studied; row order is not kept.

Column: 1479-7364-5-4-241.pdf-6-Gene; 1479-7364-5-4-241.pdf-6-Gene_1
Genes (8): BBS12 ASPA CASR ATP1A2 ATM ATP6V0A4 ATP7B CASP12

Column: 1479-7364-5-4-241.pdf-7-Gene; 1479-7364-5-4-241.pdf-7-Gene_1
Genes (9): COL1A2 CFTR CRYBB1 DBT CTSK DHCR7 CYP2C19 CDKN1B CRYM

Column: 1479-7364-5-4-241.pdf-9-FHL1; 1479-7364-5-4-241.pdf-9-FHL1_1
Genes (9): GATA1 FOXH1 FUCA1 FOXE3 FKRP FMO2 GALT FOXF1 GCDH

Column: 1479-7364-5-4-241.pdf-10-GCH1; 1479-7364-5-4-241.pdf-10-GCH1_1
Genes (7): HR IKBKG HGD HSD3B2 HBA2 IDUA GCK

Column: 1479-7364-5-4-241.pdf-11-ITM2B; 1479-7364-5-4-241.pdf-11-ITM2B_1
Genes (7): MAT1A MCCC2 LAMB3 LIPG KCNV2 KISS1R MC3R

Column: 1479-7364-5-4-241.pdf-12-Gene; 1479-7364-5-4-241.pdf-12-Gene_1
Genes (7): NHP2 NPPA NR0B1 MOCS2 MTHFR OAS2 MECP2

Column: 1479-7364-5-4-241.pdf-13-OPA1; 1479-7364-5-4-241.pdf-13-OPA1_1
Genes (6): PHOX2B PEX1 PROS1 PAX6 PNPO OTC

Column: 1479-7364-5-4-241.pdf-14-PRPF8; 1479-7364-5-4-241.pdf-14-PRPF8_1
Genes (5): RHO RHCE RUNX2 PTHLH RAD50

Column: 1479-7364-5-4-241.pdf-16-SERPING1
Genes (6): SHOX SLC25A38 SRD5A2 SH2D1A SLC26A4 SOX10

Column: 1479-7364-5-4-241.pdf-16-SERPING1_1
Genes (5): SLC25A38 SOX10 SH2D1A SRD5A2 SLC26A4

Column: 1479-7364-5-4-241.nxml--Gene
Caption: of 119 naturally occurring nonstop mutations from 87 human genes (Supplementary Table S1 (Table **4**)  Nonstop mutations recorded in the Human Gene Mutation DatabaseACTA1AIREAPOA2APRTARSBASLASPAATMATP1A2ATP6V0A4ATP7BBBS12CASP12CASRCDKN1BCFTRCOL1A2CRYBB1CRYMCTSKCYP2C19DBTDHCR7DOK7EDAETFDHEYA1F8FGBFGFR3FHL1FKRPFMO2FOXE3FOXF1FOXH1FUCA1GALTGATA1GCDHGCH1GCKHRHBA2HGDHSD3B2IDUAIKBKGITM2BKCNV2KISS1RLAMB3LIPGMAT1AMC3RMCCC2MECP2MOCS2MTHFRNHP2NPPANR0B1OAS2OPA1OTCPAX6PEX1PHOX2BPNPOPROS1PRPF8PTHLHRAD50RHCERHORUNX2SERPING1SH2D1ASHOXaSHOXbSLC26A4SLC25A38SOX10SRD5A2TPM3WASWT1
Genes (86): HBA2 MC3R DBT FGFR3 OAS2 PAX6 ETFDH GCK FOXH1 CTSK SERPING1 BBS12 NHP2 CRYM ITM2B GALT OTC ATP1A2 NR0B1 CDKN1B LIPG GCH1 SOX10 PHOX2B CYP2C19 LAMB3 OPA1 ASPA AIRE MECP2 SH2D1A FUCA1 TPM3 HGD WAS PRPF8 ASL ACTA1 IKBKG ARSB RUNX2 RHCE PROS1 DHCR7 COL1A2 FHL1 ATM NPPA HSD3B2 IDUA EDA MOCS2 ATP6V0A4 MCCC2 SHOX EYA1 GCDH CFTR PEX1 KCNV2 CRYBB1 RAD50 KISS1R ATP7B SLC26A4 APRT FMO2 SRD5A2 FOXE3 MTHFR WT1 FKRP FOXF1 SLC25A38 DOK7 PTHLH HR FGB RHO MAT1A GATA1 APOA2 CASR PNPO F8 CASP12

Column: 1479-7364-5-4-241.nxml--Gene_1
Genes (85): RHO CRYM OAS2 SH2D1A TPM3 ETFDH DOK7 GALT NR0B1 FGB ASL ARSB FMO2 COL1A2 GATA1 OPA1 SLC26A4 MC3R WT1 KCNV2 FHL1 IKBKG APRT RAD50 MAT1A CRYBB1 MTHFR ACTA1 PEX1 CFTR CYP2C19 WAS NHP2 HBA2 RUNX2 SRD5A2 PAX6 FOXF1 FOXH1 IDUA MCCC2 ITM2B PHOX2B CDKN1B EDA DHCR7 CASR FUCA1 CASP12 APOA2 EYA1 ATP1A2 ASPA PROS1 FKRP DBT BBS12 FOXE3 SOX10 AIRE GCDH ATP6V0A4 HSD3B2 CTSK PTHLH SERPING1 ATM ATP7B FGFR3 LIPG F8 MOCS2 NPPA MECP2 HR PNPO KISS1R HGD RHCE PRPF8 GCH1 GCK OTC SLC25A38 LAMB3
